Paper: PMC9676649
Source: Rummagene, which extracts columns of genes from supplementary tables. Genes are given as human symbols even where the study used another organism, and not in the table's order.

Column: DataSheet_1.docx-5-Antibody
Caption: and mature B were obtained from the flushed bone marrow of 6-8-week-old mice ( **Figure S1**)  Click here for additional data file
Genes (7): CD4, CD44, CD8A, IL7R, PTPRC, SELL, SPN
